Paper: PMC9536645 (part 12 of 15)
Gene lists read by software from the paper's tables and supplementary files (Rummagene). Names were converted to human gene symbols, whatever the organism studied; row order is not kept.

Column: ppat.1010867.s011.xlsx-S1_File_sheet_Q-HUGO_ID
Genes (2140): AAGAB, AARS1, AASS, ABCA2, ABCA3, ABCA8, ABCE1, ABCF1, ABCF2, ABCG2, ABHD10, ABHD3, ABI1, ABI2, ABI3BP, ABRACL, ABRAXAS1, ACACB, ACADL, ACAP2, ACE, ACKR1, ACLY, ACP1, ACSL1, ACSL4, ACTB, ACTG1, ACTL6A, ACTN1, ACTN2, ACTR10, ACTR2, ACTR3, ACVR1, ACVR1B, ADAM10, ADAM12, ADAMTS17, ADAMTS2, ADAMTS5, ADAMTS9, ADAMTSL3, ADCY4, ADCY9, ADGRD1, ADGRG1, ADGRG6, ADGRL4, ADGRV1, ADIPOR2, ADM, ADRA1A, ADRA2A, ADRB2, ADSS2, AFG2B, AFTPH, AGBL1, AGER, AGFG1, AGPAT4, AGPAT5, AHCTF1, AHCYL2, AHNAK, AIDA, AK3, AK4, AKAP13, AKAP7, AKAP9, ALDH18A1, ALDH1A3, ALDH1B1, ALDH1L2, ALDH2, ALDH3A2, ALDH5A1, ALDOA, ALG10B, ALG3, ALOX5AP, ALPK3, ALS2CL, AMOTL1, AMOTL2, ANKRD10, ANKRD13C, ANKRD13D, ANKRD29, ANKRD44, ANKS1A, ANLN, ANO1, ANO10, ANPEP, ANXA3, ANXA5, AOC3, AP1B1, AP1G2, AP3B1, AP3M2, AP4E1, APBB1IP, API5, APLP2, APOB, APOD, APOE, AQP4, AQP9, ARAP2, ARCN1, ARF1, ARF4, ARF6, ARFIP1, ARHGAP21, ARHGAP29, ARHGAP35, ARHGAP44, ARHGAP6, ARHGEF26, ARHGEF3, ARHGEF38, ARHGEF6, ARHGEF9, ARID3A, ARL1, ARL4C, ARL6IP6, ARMCX3, ARMCX4, ARPC2, ARRB1, ARVCF, ASAP1, ASCC3, ASDURF, ASPH, ASPM, ATE1, ATF7IP2, ATG3, ATIC, ATL3, ATOH8, ATP11A, ATP11C, ATP13A3, ATP13A4, ATP2B1, ATP5F1A, ATP5F1C, ATP5MC3, ATP5MF, ATP5PB, ATP5PD, ATP5PF, ATP6AP1, ATP6V1A, ATP6V1B2, ATP6V1F, ATP6V1H, ATP8A1, ATR, ATXN7L3B, AZIN1, B3GALNT1, BABAM1, BACE2, BACH1, BAG3, BAG4, BAIAP2, BASP1, BAZ1A, BAZ2B, BCAS3, BCAT1, BCL10, BCL2A1, BCL6, BCOR, BEND6, BFAR, BICD1, BICRAL, BID, BLOC1S2, BLOC1S6, BMAL2, BMF, BMP1, BMP2, BMP4, BMP5, BNIP3, BNIP3L, BOD1, BOLA3, BPNT2, BRCA1, BRIP1, BTBD19, BTBD8, BTD, BTF3, BTG2, BTLA, BTN3A1, BUB1, BZW1, C1QTNF7, C1R, C1RL, C1S, C4B, C4BPA, C5, C7, CA1, CA12, CA5B, CAB39, CAB39L, CACHD1, CACNA1D, CACNA2D2, CADM1, CALD1, CALM1, CALR, CALU, CAMK2N1, CAMLG, CANX, CAP1, CAPN3, CAPZA1, CAPZA2, CAPZB, CARMIL1, CARNMT1, CARS1, CASP3, CASP7, CASS4, CAT, CAV1, CAV2, CAVIN2, CBX7, CCBE1, CCDC134, CCDC14, CCDC141, CCDC18, CCDC59, CCDC68, CCDC71L, CCDC73, CCDC80, CCDC88A, CCDC9B, CCL21, CCN2, CCN4, CCNA2, CCNG1, CCPG1, CCT2, CCT3, CCT4, CCT5, CCT6A, CCT8, CCZ1B, CD163, CD164, CD2, CD24, CD248, CD274, CD276, CD37, CD47, CD59, CD74, CD83, CD9, CDC27, CDC42BPB, CDC42EP3, CDC42SE1, CDC50A, CDH13, CDH19, CDK2AP1, CDK4, CDR2, CDV3, CEACAM5, CEBPB, CEBPG, CEBPZ, CELF1, CEMIP, CENPC, CENPE, CENPF, CENPL, CEP170, CEP20, CEP97, CERS5, CERS6, CFD, CFL1, CFLAR, CGAS, CGGBP1, CGNL1, CHAC2, CHCHD2, CHCHD3, CHD6, CHEK1, CHI3L1, CHKB, CHL1, CHM, CHMP1A, CHMP1B, CHMP2B, CHORDC1, CHRM3, CHST15, CHSY1, CIAO2A, CIITA, CILK1, CILP, CISD1, CITED2, CKAP2, CKAP4, CKAP5, CLCA2, CLCC1, CLDN1, CLDN12, CLDN18, CLDND1, CLEC5A, CLIC4, CLIC5, CLINT1, CLIP1, CLK1, CLMP, CLNS1A, CLPB, CLTC, CMAS, CMPK1, CMTM6, CNEP1R1, CNIH1, CNN3, CNOT2, COA6, COBL, COL15A1, COL1A1, COL1A2, COL3A1, COL4A1, COL4A3, COL5A1, COL5A2, COL6A1, COL6A2, COL6A3, COL6A5, COL6A6, COLEC10, COLGALT1, COMMD8, COPB1, COPB2, COPS2, COPS5, COPS8, CORO1C, CORO2B, COTL1, COX17, COX18, COX4I1, COX5A, COX6C, COX7A2, COX7B, COX7C, COXFA4, CPA3, CPAMD8, CPB2, CPD, CPED1, CPSF2, CR1, CREG1, CRISPLD2, CRK, CRLS1, CRNKL1, CRTAC1, CRYBG1, CSDE1, CSE1L, CSGALNACT2, CSNK1A1, CSNK1G3, CSRP1, CTBS, CTHRC1, CTNND1, CTSA, CTSB, CTSC, CTSE, CWC15, CX3CR1, CXCL12, CXCL14, CXCL9, CXCR2, CXXC4, CYB5D2, CYB5R2, CYCS, CYFIP2, CYLD, CYP1B1, CYP3A5, CYP4F3, CYP7B1, CYRIB, CYTIP, DAB2IP, DAP3, DAPK1, DAPK2, DARS1, DCC, DCDC2, DCDC2B, DCK, DCLK1, DCP2, DDX17, DDX21, DDX52, DEGS1, DEK, DENND11, DENND2A, DENND2B, DENND4A, DENND5A, DGUOK, DHRS9, DHX29, DIMT1, DIO2, DIPK1A, DIPK1B, DKC1, DLAT, DMAP1, DNAJA2, DNAJA3, DNAJB11, DNAJB6, DNAJB9, DNAJC10, DNAJC18, DNAJC3, DNAJC8, DNALI1, DNTTIP2, DOCK6, DOK6, DPP6, DPYSL2, DPYSL3, DRAM2, DSE, DST, DUSP16, DUSP4, DUSP7, DYNC2H1, DYNLL1, E2F3, EAF2, ECE1, ECHDC2, ECT2, EDEM3, EEA1, EEF1AKMT3, EEF1B2, EEF1G, EEF2, EFCC1, EGFR, EGLN3, EGR1, EGR2, EHBP1, EI24, EIF1B, EIF2S1, EIF2S2, EIF2S3, EIF3A, EIF3CL, EIF3E, EIF3H, EIF3J, EIF3M, EIF4A1, EIF4A2, EIF4E, EIF4G1, EIF5A, ELK4, ELL2, ELOC, ELOVL5, ELOVL6, EMB, EMC4, EMILIN1, EML1, EMP2, ENAH, ENO1, ENTPD1, ENTPD7, ENTREP1, EPB41L2, EPB41L5, EPS8, EPS8L2, ERBB2, ERBIN, ERCC6, ERH, ERICH4, ERO1A, ERVFRD-1, ERVW-1, ESCO2, ESF1, ESYT3, ETV1, ETV5, EVC, EVI2A, EVL, EVPL, EXOC1, EXOC7, EXOC8, EXPH5, EYA4, EZH2, F8, FADS1, FAHD1, FAHD2A, FAM114A1, FAM114A2, FAM117A, FAM120B, FAM13A, FAM13B, FAM161B, FAM167A, FAM169A, FAM171B, FAM184A, FAM20C, FAM234B, FAM32A, FAM47E, FAM53B, FAM91A1, FANCC, FAP, FAR1, FARP1, FASN, FAT3, FAXDC2, FBLIM1, FBN1, FBXO22, FBXO25, FBXO32, FBXO45, FCER1A, FCHSD1, FCMR, FDPS, FERMT1, FGF7, FGFR1OP2, FH, FHL1, FIBIN, FILIP1, FKBP10, FKBP14, FKBP1A, FLRT3, FLT1, FLT4, FMO2, FMO5, FNDC3A, FNDC3B, FNIP1, FNIP2, FOLR1, FOS, FOSB, FOXA2, FOXQ1, FPR1, FPR2, FRAS1, FREM2, FRMD3, FRMD4B, FRMD6, FRMD8, FRY, FSCN1, FSTL1, FTH1, FTL, FUBP3, FUCA2, FYB1, FYTTD1, FZD1, FZD5, FZD8, G0S2, G3BP1, GABPB2, GADD45A, GADD45GIP1, GALNT13, GALNT15, GALNT5, GALNT7, GANC, GAPDH, GAR1, GARS1, GART, GASK1B, GATA6, GBE1, GBP2, GCA, GCH1, GCLC, GCLM, GCNT1, GDF10, GDF15, GDI2, GEM, GEMIN2, GEMIN6, GFM1, GFOD1, GFOD2, GFPT1, GGCT, GGNBP2, GGPS1, GHITM, GHR, GIGYF2, GIMAP6, GINM1, GJA1, GKN2, GLCCI1, GLDN, GLIPR1, GLO1, GLRX3, GLUL, GMDS, GMFB, GMNN, GNA13, GNAI2, GNAS, GNG10, GNG12, GNL1, GNL2, GNL3, GNPNAT1, GNPTAB, GNS, GOLGA4, GOLGA8A, GOLGA8O, GOLPH3, GOLT1B, GON4L, GPATCH4, GPC6, GPCPD1, GPD1L, GPI, GPM6A, GPM6B, GPR160, GPR161, GPR4, GPRASP1, GPRC5A, GPRC5B, GPX8, GREM1, GRIA1, GSE1, GSR, GSTO1, GTF2A1, GTF2H2, GTF2H3, GTPBP4, GYG1, H1-0, H1-2, H2AC18, H2AZ1, H2BC18, H2BC8, HACD2, HACD4, HADHA, HADHB, HARS1, HAT1, HAUS6, HBA1, HCLS1, HDAC2, HDAC4, HDGF, HDLBP, HECA, HECTD4, HEG1, HELLS, HEMK1, HERC4, HERC6, HEXB, HHIP, HID1, HIF1A, HIF3A, HIGD1A, HIGD2A, HINT1, HIPK3, HLA-DMA, HLA-DRA, HLA-DRB1, HLF, HM13, HMGA1, HMGA2, HMGB1, HMGB2, HMGN1, HMOX1, HNF1B, HNRNPAB, HNRNPD, HNRNPDL, HNRNPF, HNRNPH2, HNRNPK, HNRNPR, HOMER1, HPF1, HPGD, HPGDS, HPRT1, HS3ST3A1, HS3ST3B1, HSD17B10, HSD17B6, HSD17B7, HSP90AB1, HSP90B1, HSPA1A, HSPA1B, HSPA4, HSPA5, HSPA8, HSPA9, HSPB1, HSPD1, HSPH1, HTR2A, HTRA1, HYAL1, HYCC1, HYI, IARS1, IBA57, ICA1L, ICMT, IDE, IDH1, IFI16, IFITM1, IFNGR2, IFT140, IFT70A, IGF1, IGF2, IGF2R, IGFBP4, IGFBP5, IGIP, IGSF10, IGSF6, IHO1, IL17D, IL18R1, IL18RAP, IL1R1, IL1R2, IL1RAP, IL2RA, IL2RB, IL33R, IL5, ILF2, IMMT, IMPA1, INMT, INPP5E, INSIG1, INTS13, INTS6, INVS, IPMK, IPO5, IPO7, IQCB1, IQCN, IQGAP1, IRAK2, IRAK3, ITFG2, ITGA2, ITGAM, ITGAV, ITGB1, ITGB1BP1, ITGB8, ITIH5, ITPR1, JAK1, JAK3, JMJD1C, JPH1, JUN, JUNB, JUP, KANK2, KANSL1L, KANTR, KARS1, KAT2B, KAT6B, KAT7, KATNBL1, KAZN, KBTBD11, KCNB1, KCNC3, KCNC4, KCND3, KCNE4, KCNJ1, KCNJ13, KCNS3, KCTD16, KCTD20, KCTD9, KDELR1, KDELR2, KDELR3, KDM2B, KHDRBS1, KHDRBS2, KHSRP, KIAA0040, KIAA0319L, KIAA0408, KIAA1328, KIAA1549, KIAA1614, KIF11, KIF13A, KIF18A, KIF20B, KIF23, KIF26B, KIT, KLF13, KLF4, KLF6, KLF7, KLHL2, KLHL28, KLHL8, KMT2A, KPNA2, KPNA3, KPNB1, KRAS, KRT10, KTN1, L1TD1, LACC1, LACTB2, LAMA2, LAMA3, LAMA4, LAMC1, LAPTM4B, LAPTM5, LARGE1, LARP1, LARP1B, LARS1, LBR, LCP1, LDHA, LDHB, LDLRAD2, LEPROT, LETM2, LGALSL, LGR5, LHFPL5, LIFR, LILRB3, LIMCH1, LIMD1, LIN7C, LIPG, LITAF, LMAN1, LMAN2L, LMBRD1, LMCD1, LMF1, LMNB1, LMO7, LMTK1, LMTK2, LNX2, LOX, LPAR1, LPGAT1, LPP, LRBA, LRCH3, LRIG1, LRIG2, LRMDA, LRP12, LRP2BP, LRP4, LRP5, LRP8, LRPPRC, LRRC59, LRRK2, LRRN3, LRRN4, LRRTM4, LSAMP, LSM11, LSM12, LSM5, LTBP4, LUM, LUZP2, LYAR, LYN, LYPLA1, LYPLA2, MACF1, MACROH2A1, MAF, MAGED1, MAGI2, MAGI3, MAL, MALSU1, MAN1C1, MANEA, MAP1B, MAP2K3, MAP4K2, MAP4K4, MAPK14, MAPK6, MARCHF3, MARCHF8, MARCKS, MARCKSL1, MASP1, MAT2B, MATR3, MBD4, MBIP, MCM4, MCMBP, MCTP1, MCTP2, MCUB, MDC1, MDH1, ME1, ME2, MED25, MEDAG, MEGF6, MEIS3, MEMO1, MERTK, MESD, METTL9, MFAP3, MFAP4, MFSD6, MGAM, MGAM2, MGAT4B, MGAT4C, MGST1, MICAL3, MIDEAS, MIF, MILR1, MINPP1, MITD1, MKI67, MLANA, MLLT11, MLYCD, MMADHC, MMD, MME, MMP14, MMP2, MMP28, MMP7, MOB1A, MORF4L2, MOSPD1, MPC2, MPHOSPH9, MPL, MPP1, MPRIP, MPZL1, MRPL18, MRPL3, MRPL32, MRPL34, MRPL36, MRPL40, MRPL42, MRPL48, MRPL57, MRPS16, MRPS27, MRPS33, MRPS35, MS4A1, MS4A2, MSANTD3, MSI2, MSL1, MT-ATP6, MT-ATP8, MT-CO3, MT-ND3, MT-ND4, MT-ND4L, MT-ND5, MT1E, MT1X, MT2A, MTCL2, MTDH, MTHFD2, MTLN, MTMR6, MTPAP, MTPN, MTURN, MXD1, MYCBP, MYH10, MYH14, MYL12A, MYO10, MYO15B, MYO1C, MYO5C, MYO9A, MYRF, MYRIP, MYZAP, MZT1, N4BP1, N4BP2, NAA20, NAA25, NAA50, NACA, NAE1, NAGA, NAMPT, NAP1L1, NAPSA, NARS1, NATD1, NBEA, NBEAL1, NCALD, NCAPG, NCF2, NCKAP1, NCKAP5, NCOA1, NCOA2, NDFIP2, NDNF, NDRG2, NDST1, NDUFA12, NDUFA8, NDUFAF2, NDUFAF4, NDUFB4, NDUFC2, NDUFS5, NDUFV2, NEDD4L, NEDD9, NEIL3, NEK7, NEMP2, NFASC, NFATC3, NHSL1, NHSL2, NID1, NID2, NIFK, NIP7, NIPA2, NKD1, NKG7, NLGN2, NLRC3, NLRP1, NME2, NOL8, NONO, NOP10, NOP14, NPAS2, NPEPPS, NPM1, NPNT, NQO1, NRAS, NRBP2, NRCAM, NRDC, NRK, NSF, NT5DC2, NTM, NTN1, NTN4, NTNG1, NTPCR, NUCLEOLIN, NUDT21, NUFIP2, NUP42, NUP50, NUP58, NUP62, NUPR1, NUSAP1, OAT, OAZ1, OAZ2, OCIAD1, OCLN, ODF2L, OGFRL1, OGG1, OLA1, OLFML2A, OPA1, OPHN1, OR5P2, OSBPL8, OSMR, OST4, OSTF1, OSTM1, OTUD1, OTUD6B, OTULINL, OXA1L, P3H2, P4HA1, P4HB, PABPC3, PABPN1, PAFAH1B2, PAICS, PAIP1, PAK2, PALS1, PAM, PAPOLA, PAPPA, PARD3B, PARD6G, PARK7, PATJ, PATL1, PATZ1, PCBD2, PCBP1, PCDH15, PCDHA10, PCDHA9, PCDHGA4, PCDHGA5, PCDHGA7, PCGF6, PCNA, PCNT, PCNX1, PCSK1, PCSK5, PCYOX1, PDCD10, PDCD5, PDCD6, PDE1C, PDE5A, PDGFRA, PDIA3, PDIA4, PDIA6, PDK1, PDLIM1, PDLIM3, PDLIM5, PDLIM7, PDP2, PDPN, PDS5A, PDSS1, PDZD2, PEAK1, PER2, PER3, PFDN2, PFDN4, PFN1, PGAM1, PGAP4, PGD, PGM2, PGRMC1, PHACTR2, PHB1, PHC2, PHF20L1, PHTF2, PHYKPL, PI15, PICALM, PIGA, PIGX, PIK3R3, PIM1, PIP5K1B, PITHD1, PITPNB, PITRM1, PJA2, PKM, PKNOX2, PLA2G2A, PLA2G4F, PLAGL2, PLAU, PLAUR, PLBD2, PLCE1, PLCL1, PLEK, PLEKHA5, PLEKHB2, PLEKHH2, PLEKHM3, PLGLB1, PLIN2, PLLP, PLOD2, PLP2, PLPP5, PLSCR1, PLTP, PM20D2, PNO1, PNPLA8, PNRC2, PODXL, POGZ, POLDIP2, POLE2, POLR2H, POLR2K, POLR2M, POMP, PON2, POR, POSTN, PPA1, PPA2, PPAT, PPHLN1, PPIB, PPIF, PPIG, PPIL1, PPL, PPM1K, PPM1L, PPP1CB, PPP1CC, PPP1R12B, PPP1R13B, PPP1R18, PPP1R2, PPP2CA, PPP3CA, PPP3R1, PPP4R3B, PRDM11, PRDM2, PRDM6, PRDX1, PRDX3, PRDX6, PREX2, PRICKLE2, PRKAB1, PRKAR1A, PRKG2, PRKN, PRMT2, PRMT9, PRNP, PROSER2, PRPS2, PRR11, PRR16, PRRC1, PRRX1, PRX, PRXL2C, PSMA2, PSMA4, PSMA6, PSMA7, PSMB2, PSMB3, PSMC6, PSMD1, PSMD14, PSMD2, PSMD8, PSMG2, PSTPIP2, PTAR1, PTBP3, PTCH1, PTEN, PTGDS, PTGES3, PTGFRN, PTN, PTP4A2, PTPN13, PTPN21, PTPN4, PTPRB, PTPRC, PTPRM, PTPRQ, PTPRS, PTPRZ1, PTX3, PUM1, PUS7, PUS7L, PXDN, QPCT, QSER1, R3HDM1, RAB10, RAB11FIP1, RAB13, RAB18, RAB1A, RAB31, RAB37, RAB5A, RAB5C, RAB7A, RAB8B, RABGAP1L, RABGGTB, RAC1, RACK1, RAD23B, RAD51AP1, RAD52, RAD9B, RAI14, RALGAPA1, RALGPS1, RALGPS2, RAN, RANBP3L, RAP1B, RAP2B, RAP2C, RARB, RARRES1, RASA2, RASA3, RASGRF1, RB1, RBBP5, RBBP7, RBBP8, RBIS, RBL1, RBMS3, RBPJ, RCC2, RCN1, RECQL, REEP3, RELL1, RETREG3, RFK, RFTN1, RFX2, RGL3, RGS10, RGS13, RGS18, RGS7BP, RGS9, RHEB, RHOBTB3, RHOG, RHOQ, RIDA, RIMKLA, RIOK3, RIPK1, RIPOR2, RIT1, RMND1, RNF11, RNF128, RNF13, RNF149, RNF170, RNF6, RNF7, RNGTT, ROBO2, ROBO4, ROMO1, ROR2, RORA, RORB, ROS1, RPAIN, RPAP3, RPGR, RPIA, RPL10A, RPL13, RPL15, RPL17, RPL18, RPL18A, RPL19, RPL22, RPL23, RPL23A, RPL24, RPL26, RPL27, RPL28, RPL29, RPL32, RPL34, RPL36, RPL37, RPL37A, RPL38, RPL39, RPL5, RPL6, RPL7, RPL7L1, RPL8, RPLP0, RPLP1, RPLP2, RPN1, RPN2, RPRD2, RPS11, RPS14, RPS15, RPS15A, RPS16, RPS18, RPS19, RPS2, RPS20, RPS23, RPS24, RPS25, RPS27L, RPS29, RPS6, RPS7, RRAGC, RRBP1, RRM2, RSL1D1, RSL24D1, RSPO1, RSRC2, RTKN2, RTN4, RUFY1, RUNX1, RWDD1, RYR2, S100A11, S100A8, S100A9, S1PR1, S1PR3, SAMD12, SAMD5, SAMD8, SAMSN1, SAP30, SARAF, SAT1, SATB2, SBSPON, SC5D, SCAI, SCAPER, SCARB2, SCEL, SCLT1, SCN4B, SCN7A, SCNN1B, SCOC, SCPEP1, SCRG1, SCUBE1, SCUBE2, SCUBE3, SDAD1, SDCBP, SEC11A, SEC22B, SEC23A, SEC24A, SEC24D, SEC31A, SEC61B, SEC61G, SEC63, SEH1L, SELENOI, SELENOT, SELL, SEMA3A, SEMA3B, SEMA3E, SEMA5A, SEMA6A, SEMA6D, SEPTIN2, SERAC1, SERBP1, SERP1, SERPINB3, SERPINB6, SERPINE1, SERPINE2, SERPINF1, SERPINH1, SERTM1, SF3A3, SF3B6, SFRP1, SFTPA1, SFTPA2, SFTPC, SFTPD, SGCG, SGTB, SH3BGRL3, SH3GLB1, SHANK2, SHC1, SHLD3, SHMT1, SHOC1, SHROOM3, SIAH2, SIGLEC10, SIGLEC6, SIKE1, SIPA1L3, SIX4, SKI, SKIC3, SLAMF6, SLBP, SLC11A1, SLC14A1, SLC16A1, SLC16A10, SLC16A12, SLC16A6, SLC16A7, SLC18A2, SLC19A3, SLC1A1, SLC20A1, SLC22A5, SLC24A1, SLC24A3, SLC25A24, SLC25A32, SLC25A37, SLC25A46, SLC25A5, SLC2A1, SLC30A1, SLC30A7, SLC33A1, SLC35E2B, SLC35F2, SLC35F5, SLC36A4, SLC38A6, SLC39A1, SLC39A14, SLC39A6, SLC39A8, SLC3A2, SLC4A7, SLC5A3, SLC5A9, SLC6A4, SLC7A1, SLC7A11, SLC7A2, SLC9B2, SLCO1A2, SLIT2, SLIT3, SLITRK6, SLMAP, SMAD1, SMAP2, SMC4, SMCHD1, SMIM10L1, SMIM30, SMS, SNAI2, SNAPC1, SNRPA1, SNTB2, SNX1, SNX16, SNX18, SNX25, SNX27, SNX30, SNX6, SNX9, SOAT1, SOCS4, SOD2, SOSTDC1, SPAAR, SPARC, SPARCL1, SPART, SPAST, SPATA6, SPCS2, SPCS3, SPECC1L, SPN, SPOCK1, SPOCK2, SPON1, SPP1, SPRING1, SPTAN1, SPTBN1, SPTLC1, SPTLC3, SPTSSA, SPX, SQLE, SQSTM1, SRF, SRFBP1, SRGN, SRP19, SRP54, SRP72, SRP9, SRPK1, SRPRB, SRPX, SRRM2, SRSF9, SRXN1, SS18, SSB, SSBP2, SSR1, SSR3, ST6GALNAC3, ST8SIA1, STAG2, STARD3NL, STAU1, STC2, STEAP1, STEAP2, STIL, STIP1, STK11, STK26, STK38L, STOM, STRAP, STRN3, STX11, STXBP3, STXBP4, STXBP6, STYX, SULF1, SULF2, SULT1B1, SULT1C2, SUPV3L1, SURF4, SUSD2, SUZ12, SVIP, SYAP1, SYCP3, SYDE2, SYN1, SYNE1, SYNJ1, SYNJ2, SYNPO, SYPL1, SYT2, TAF15, TAF1D, TAF2, TAF9, TAGLN, TAL1, TALDO1, TANC2, TANK, TAOK1, TARS1, TBC1D1, TBC1D10B, TBC1D13, TBC1D2B, TBC1D31, TBCA, TBK1, TBL1XR1, TBX2, TBX4, TCEA1, TCEAL1, TCEAL3, TCEAL9, TCERG1, TCF21, TCF3, TCP1, TCP11L2, TDP2, TDRP, TENM1, TENM3, TET1, TFG, TFPI, TGFB2, TGFBI, TGFBR1, THBS1, THBS2, THSD1, THY1, TIAL1, TIGAR, TIMM17A, TIMM21, TIMM23, TIMM8B, TIMM9, TIMP1, TIMP3, TIPRL, TJP1, TK2, TLR1, TLR2, TLR4, TLR6, TM4SF1, TM9SF3, TMA7, TMED2, TMED3, TMED5, TMED7, TMEFF2, TMEM108, TMEM123, TMEM130, TMEM144, TMEM167A, TMEM176B, TMEM178A, TMEM184C, TMEM243, TMEM263, TMEM33, TMEM38B, TMEM45A, TMEM50A, TMEM65, TMEM68, TMEM74B, TMEM87B, TMF1, TMSB10, TMTC3, TMX1, TMX3, TNC, TNFAIP6, TNFAIP8, TNFRSF11B, TNFRSF14, TNFRSF21, TNFSF13, TNFSF15, TNIK, TNPO1, TNR, TNRC6A, TNS1, TNS2, TNS3, TNXB, TOM1L2, TOMM22, TOP1, TOP2A, TP53, TPBG, TPCN1, TPGS2, TPI1, TPM4, TPP1, TPPP, TPSAB1, TPSB2, TPT1, TRAK1, TRAM1, TRAM2, TRANK1, TRAPPC11, TRAPPC2, TRAPPC6B, TRIM17, TRIM56, TRIM58, TRIM66, TRPC6, TRPS1, TRRAP, TSC1, TSEN15, TSHZ2, TSLIG3A, TSR1, TTC7A, TTC9C, TTLL7, TUB, TUBB, TUBE1, TUT7, TWF1, TWSG1, TXN, TXNDC11, TXNDC12, TXNDC15, TXNRD1, UACA, UAP1, UBA2, UBA3, UBA52, UBA6, UBA7, UBC, UBE2A, UBE2B, UBE2D1, UBE2E1, UBE2G1, UBE2G2, UBE2H, UBE2V1, UBE2V2, UBE2W, UBE2Z, UBE3C, UBFD1, UBL3, UBLCP1, UBQLN1, UBXN4, UBXN7, UCHL3, UCHL5, UCK2, UFM1, UGCG, UGDH, UGP2, UNC13B, UQCR10, UQCRB, UQCRC2, UQCRH, USO1, USP3, UTP20, UTP4, UTRN, VAMP2, VASP, VBP1, VCAN, VDAC1, VEGFD, VEPH1, VEZF1, VHL, VIM, VLDLR, VMAC, VMP1, VPS26A, VPS37A, VPS8, VRK2, VSIG10, VSNL1, VTA1, VWA5A, WASHC4, WASL, WDFY1, WDR1, WDR12, WDR26, WDR43, WDR75, WDR82, WFS1, WIF1, WTAP, WWC2, XAF1, XPA, XPO1, XPO6, XPOT, XPR1, XRCC2, XRCC5, XXYLT1, YARS1, YBX1, YES1, YIPF2, YIPF5, YOD1, YWHAB, YWHAE, YWHAG, YWHAZ, YY1, ZBED3, ZBTB11, ZBTB35, ZBTB4, ZC3H15, ZC3H6, ZCRB1, ZDHHC11, ZDHHC11B, ZDHHC20, ZDHHC23, ZFAND3, ZFAND4, ZFAND6, ZFHX3, ZFP36L1, ZFP91, ZFR, ZFYVE9, ZMAT1, ZMAT3, ZMIZ1, ZMPSTE24, ZMYM5, ZNF106, ZNF142, ZNF185, ZNF22, ZNF250, ZNF548, ZNF586, ZNF655, ZNF665, ZNF682, ZNF69, ZNF700, ZNF704, ZNF706, ZNHIT6, ZSWIM5, ZWILCH
